Source: Rummagene, which extracts columns of genes from supplementary tables. Genes are given as human symbols even where the study used another organism, and not in the table's order.

Genes (596): AAGAB, ABCA1, ABCB10, ABRACL, ABTB1, ACAA1, ACSF3, ACTR8, ADAM15, ADAM23, ADAMTS17, ADAP2, ADGRE2, ADGRG3, ADM, AGFG1, AGTRAP, AHI1, AIM2, AKIRIN2, AKR7A2, ALOX12, ALOX5, ALPL, ANKRD22, ANO2, ANP32A, ANXA3, AP3S2, APBB1IP, APOOL, AQP9, ARFGAP3, ARHGAP26, ARHGAP27, ARL11, ARL8A, ARMH1, ARPC5, ARV1, ATAD3A, ATP11B, ATP2B1, ATP4A, ATP5ME, ATP9B, ATXN1, AUH, B3GNT2, B3GNT5, BASP1, BATF, BAZ1A, BCL6, BICD2, BLTP3B, BRD1, BRIX1, BTAF1, BTBD9, BTN2A2, C19orf38, C1GALT1, C1QTNF12, C1RL, C1orf198, C8orf88, C9orf78, CA4, CAB39, CAMK2G, CAMKK2, CAMKMT, CAMSAP1, CAP1, CAPG, CAPN7, CASP4, CASP5, CASP7, CCDC27, CCL3L1, CCNYL1, CCPG1, CCR3, CD200R1, CD274, CD63, CDC27, CDC42, CDC42EP3, CDC42SE1, CDKN1A, CDS2, CEBPB, CELF3, CEP19, CEP85, CEP85L, CHCHD1, CHMP2B, CIAO2B, CIRBP, CKLF, CKLF-CMTM1, CLIC1, CMTM1, CNEP1R1, CNOT9, COLGALT1, COMMD3, COPS5, CPEB4, CPOX, CRYBA2, CSAD, CSGALNACT2, CST7, CTDSPL2, CTNNBL1, CXCL2, CXCR1, CXCR2, CYRIB, CYSTM1, DCUN1D5, DDA1, DDB2, DENND3, DENND5A, DGAT2, DHRS13, DHTKD1, DICER1, DIMT1, DLG4, DMAC2L, DNAAF3, DNAJC13, DNAJC5, DOCK5, DOK3, DPYSL4, DRD4, DTWD1, DYNLT1, DYSF, DZIP3, EBF4, ECE1, EFHD1, EHD1, EIF3J, EIF4E3, ELOVL7, ENTPD7, ENTPD8, EOGT, EPB41L2, EPHB1, ETFDH, ETS2, EVI5L, EXOC3L2, EXOC6, EXT1, F2RL1, FAM151B, FAM53C, FAM8A1, FANCD2, FAR1, FARSA, FBF1, FBXL19, FBXL3, FBXW8, FCAR, FCGR2A, FFAR2, FGL2, FGR, FHIP1B, FHIP2A, FLOT1, FLOT2, FOLR3, FOSL2, FOXN2, FPR1, FPR2, FUS, FUT7, GADD45A, GALNT2, GALNT3, GALNT7, GATAD1, GBA1, GLI4, GLRX2, GLT8D1, GMPPA, GNA13, GNAI3, GOLM2, GOT2, GPR160, GPR50, GRAMD1A, GRPEL1, GSK3B, GSR, GSS, GUCY2D, GYG1, HAPSTR1, HAUS1, HCK, HECA, HERC3, HEY1, HHEX, HIP1R, HIPK3, HK3, HKDC1, HNRNPD, HPSE, HRH2, HSPA1B, HSPA6, HTATIP2, ICAM1, IFNGR2, IFT52, IFT74, IGF1R, IGF2R, IL10RB, IL17RA, IL18BP, IL1B, IL1RN, IL5RA, IMPDH1, INSIG1, IPO13, IQCF5, ITGAE, ITGAM, ITPRIP, JAK2, JUNB, KAT5, KBTBD2, KBTBD4, KCMF1, KCNJ15, KHSRP, KIAA0040, KIAA0825, KIF1B, KIF22, KIF3B, KIRREL2, KLF11, KLHDC2, KLHL2, KLHL28, KREMEN1, KRTAP20-2, KRTAP20-3, LACTB, LAMB3, LAT2, LILRA5, LIMK2, LIN7A, LITAF, LMBR1L, LPCAT2, LRG1, LRRC4, LRRFIP2, LSM1, LSMEM1, LTA4H, LYPLA1, MAMSTR, MAN1B1, MANSC1, MAP2K6, MAP4K4, MAPK1, MAPK14, MAPK3, MAPK8, MAPK8IP1, MARCHF5, MARCKS, MASTL, MBIP, MCCC1, MCEMP1, MCFD2, MCMBP, MCTP1, MEFV, MERTK, METTL9, MEX3D, MFN2, MGAM, MICAL2, MMADHC, MRPL12, MRPL21, MRPL41, MRPL51, MRPL58, MRPL9, MSL3, MSRB1, MTARC1, MTF1, MTPAP, MYLIP, NAA20, NAA38, NADK2, NAIP, NARF, NCAPD3, NDUFB6, NEDD8, NFE2L2, NFKBIA, NFKBIZ, NLRC4, NMI, NPEPPS, NQO2, NR1D1, NSG1, NUAK2, NUMB, NUP58, NVL, OSGEP, OXR1, PAQR4, PARL, PARN, PCM1, PCNA, PCNX1, PCYT1A, PDCL, PDZD8, PECR, PELI1, PFKFB3, PGD, PGGHG, PGM2, PHKA2, PHPT1, PIK3AP1, PIK3CG, PLCB3, PLOD1, PLOD3, POLD2, POLG, PPM1D, PPP1R12A, PPP6R2, PRCP, PRIM2, PRKAA1, PRKAR2A, PRKCD, PRKRA, PROK2, PRPSAP2, PRSS3, PTGS2, PTK2B, PTPRJ, PTTG1IP, PUS7, PXK, PYCR1, PYGL, QPCT, RAB2A, RAB31, RAB3D, RAB5A, RAB5IF, RAB8B, RAD23B, RALB, RANGAP1, RBMS1, RBSN, RC3H1, RCOR1, REEP3, RELT, RFC5, RFNG, RGMA, RGS14, RILPL2, RNASE1, RNASEL, RNF122, RNF135, RNF144B, RNF32, ROPN1L, RPS10, RPS6KA1, RPS6KB2, RPUSD3, RRP12, RTN1, RUBCNL, RUFY2, S100A4, SAA1, SAMSN1, SASS6, SAXO3, SBF2, SCARF1, SEC14L1, SEMA4B, SERPINA1, SERPINB1, SFMBT2, SGK1, SGPL1, SH3GLB2, SHKBP1, SIN3B, SIRPD, SKIL, SKP2, SLA, SLC16A3, SLC22A4, SLC25A22, SLC25A37, SLC25A40, SLC25A44, SLC25A46, SLC26A8, SLC35A3, SLC35D4, SLC38A2, SLC38A9, SLC40A1, SLC49A3, SLC49A4, SLC66A2, SLC66A3, SLC6A6, SLC9A3, SLC9D1, SMUG1, SNX10, SNX27, SORL1, SPATS2, SPI1, SQOR, SSBP3, ST3GAL2, STAT5B, STK38L, STRIP1, STX10, STX18, STX3, STX4, STX6, STXBP2, SULT1B1, SYCP2, SYNJ2BP-COX16, TACC3, TANK, TARS2, TATDN3, TAX1BP3, TBL1Y, TDP2, TECPR2, TFE3, TFEB, THOC5, THYN1, TIMP2, TLR1, TLR10, TLR5, TLR8, TMED9, TMEM135, TMEM154, TMEM160, TMEM260, TMEM33, TMEM45B, TMOD3, TMUB1, TNFRSF10C, TNFRSF10D, TNFRSF6B, TNKS, TOMM7, TPD52L2, TRAK1, TRAPPC2, TREM1, TRIM25, TRMT1, TRMT1L, TSACC, TSFM, TSGA10IP, TSN, TSPAN1, TSPO, TSR1, TSTD1, TTI2, TTLL1, TTLL5, TXNDC16, UBE2J1, UBE2R2, UBE2V2, UBE2Z, UBXN2B, ULK2, UNK, UPP1, UROS, UXS1, VAMP8, VAPA, VASP, VAV3, VCX3B, VDR, VEZT, VNN1, VPS18, VPS41, WDR74, WHAMM, WIPI2, WRN, XPO4, XPO6, YARS2, YDJC, YPEL1, ZBTB7B, ZDHHC18, ZDHHC20, ZDHHC4, ZFYVE27, ZHX1, ZNF106, ZNF136, ZNF14, ZNF226, ZNF266, ZNF287, ZNF383, ZNF438, ZNF44, ZNF467, ZNF585B, ZNF587, ZNF619, ZNF622, ZNF653, ZNF83, ZSCAN25, ZSWIM6
Column: 12975_2020_869_MOESM3_ESM.xlsx-ST1_Per_Gene_Analysis_Results-Supplementary_Table_1A_440_Genes_Significantly_Correlated_With_ICH_Volume_p_0_005_r_0_6
Caption: genes correlated significantly with ICH volume: 109 negatively, and 331 positively (Fig. 1a, Table **S1**)  Supplemental Tables (XLSX 1.32 mb)

Genes (15): AREL1, ATP6V0D1, CSF3R, DNTTIP1, FGR, IL10RB, NCF4, NEK6, NFAM1, RASGRP4, RPS6KA1, SERPINA1, SIGLEC9, TALDO1, TET2
Column: 12975_2020_Article_869.nxml--LightGreen
Caption: module (Gray) of non-co-expressed genes were identified. Figure 3 shows a dendrogram of all **2**  Hub genes in the modules significant to the volumetric measuresRPL4P5RPL5RPL5P11RPL5P12RPL5P18RPL5P22RPL5P24RPL5P34RPL5P35RPL5P9RPL6RPL7ARPL7AP30RPLP0P6RPS10P16RPS10P3RPS13RPS16RPS23P1RPS23P8RPS27RPS27ARPS3RPS5RPS6RPS8RSL1D1SMARCE1SMARCE1P4SSBSSR4TRMT112UBA2

Genes (21): ALOX5, BASP1, CPEB4, CR1, DYSF, F5, FCAR, FLOT1, FLOT2, MANSC1, MTMR3, NUMB, PTPRJ, RBM47, RNF24, ROPN1L, SULT1B1, TFE3, UBE2R2, VAV3, WDFY3
Column: 12975_2020_Article_869.nxml--MidnightBlue

Genes (35): ABHD5, ACSL1, ADIPOR1, AGO4, AQP9, ATP6V1A, BCL2L1, CAB39, CFLAR, DCAF12, DCP2, EGLN1, FGD4, FRAT2, GCA, GLT1D1, HAL, KIF13A, LITAF, LPGAT1, MAP3K5, MARCHF8, MEGF9, MSL1, NCF2, NRBF2, PLXNC1, PPP4R1, RASSF2, SLC25A39, SLC4A1, SOS2, STX3, STXBP5, USP32
Column: 12975_2020_Article_869.nxml--GreenYellow

Genes (39): BBS9, BUB3, CASD1, CD96, CDKAL1, CHD6, CLCC1, DDX18, DOCK10, ESYT2, FARSB, FBXO21, GLOD4, GPR174, IARS1, ITK, KCNA3, KRIT1, LCK, NAA15, NDUFV1, NFX1, NOL11, PTCD3, RAD50, RASGRP1, RBBP7, RFTN1, SEPTIN1, SHPRH, SKAP1, SLFN5, SUMF2, TANGO6, TTC3, URI1, WDR43, WDR75, ZZZ3
Column: 12975_2020_Article_869.nxml--Magenta

Genes (17): RPL5, RPL6, RPL7A, RPS13, RPS16, RPS27, RPS27A, RPS3, RPS5, RPS6, RPS8, RSL1D1, SMARCE1, SSB, SSR4, TRMT112, UBA2
Column: 12975_2020_Article_869.nxml--Unnamed_7

Paper: PMC8421315
